Source: Rummagene, which extracts columns of genes from supplementary tables. Genes are given as human symbols even where the study used another organism, and not in the table's order.

Genes (49): SMO PIK3CA JAK2 RET HNF1A NRAS MET IDH2 CDH1 KDR STK11 KRAS GNAS BRAF IDH1 CTNNB1 FLT3 APC ABL1 PTPN11 PDGFRA SMAD4 FGFR2 KIT CDKN2A SRC FGFR1 MLH1 NOTCH1 FBXW7 HRAS CSF1R RB1 NPM1 FGFR3 VHL EGFR ALK ATM AKT1 ERBB4 SMARCB1 PTEN GNA11 ERBB2 EZH2 TP53 MPL JAK3
Column: cmar-12-841.nxml--Unnamed_0
Caption: genomes exhibited similar mutational profiles (Figure 5). All the mutated genes were shown in **Table 1**  Mutation Sites of 50 Genes from 13 PatientsMPLNRASRETPTENFGFR2HRASATMKRASHNF1APTPN11FLT3RB1AKT1IDH2CDH1TP53ERBB2SMAD4STK11GNA11JAK3ALKIDH1ERBB4SRCGNASSMARCB1VHLMLH1CTNNB1PIK3CAFGFR3PDGFRAKITKDRDEARFBXW7APCCSF1RNPM1EGFRMETSMOBRAFEZH2FGFR1JAK2CDKN2AABL1NOTCH1

Paper: PMC7008188
